Paper: PMC6340539
Gene lists read by software from the paper's tables and supplementary files (Rummagene). Names were converted to human gene symbols, whatever the organism studied; row order is not kept.

Column: rmdopen-2018-000772supp001.docx-2-IL-15
Genes (13): IFNL1, IL17A, IL18, IL1A, IL2, IL22, IL26, IL27, IL3, IL31, IL37, IL4, IL5

Column: rmdopen-2018-000772supp001.docx-2-OPN
Genes (13): KITLG, OSM, PIGF, S100A8, SOST, STOML1, TIMP1, TNFRSF1A, TNFRSF1B, TNFSF12, TREM1, TSLP, VEGFA
